Paper: PMC5641148
Gene lists read by software from the paper's tables and supplementary files (Rummagene). Names were converted to human gene symbols, whatever the organism studied; row order is not kept.

Column: oncotarget-08-72494.nxml--Gene
Caption: Kit (Qiagen, CA, USA) according to the manufacturer's instruction. Real-time PCR was performed on **5**  Top ten upregulated genes in J3T spheres compared to adherent cells (FDR = 0.005)EDNRACXCR7TNFAIP6COL3A1FAPLUMIGFBP2LMCD1CDO1EGR1
Genes (5): CXCL8, EDNRA, GAPDH, MRPS7, TNFAIP6

Column: oncotarget-08-72494.nxml--Gene_Symbol
Genes (10): ACKR3, CDO1, COL3A1, EDNRA, EGR1, FAP, IGFBP2, LMCD1, LUM, TNFAIP6
